Paper: PMC2767357
Source: Rummagene, which extracts columns of genes from supplementary tables. Genes are given as human symbols even where the study used another organism, and not in the table's order.

Column: 1471-2407-9-370.nxml--Gene_name_synonym
Caption: considered remarkable (IL1RN, MAL and MMP1) with AUC > 0.95. As presented in Table **4**  Diagnostic values of the 9 gene of interestFN1IL1NRKTR13KTR4MALMMP1PLAUSPARCTGM3
Genes (12): RPS18 KRT4 TGM3 MAL B2M MMP1 FN1 IL1RN ACTB PLAU SPARC KRT13

Column: 1471-2407-9-370.nxml--Normal_Tissue
Caption: considered remarkable (IL1RN, MAL and MMP1) with AUC > 0.95. As presented in Table **4**  Diagnostic values of the 9 gene of interestFN1IL1NRKTR13KTR4MALMMP1PLAUSPARCTGM3
Genes (7): MAL IL1RN PLAU FN1 TGM3 MMP1 SPARC

Column: 1471-2407-9-370.nxml--Gene
Caption: considered remarkable (IL1RN, MAL and MMP1) with AUC > 0.95. As presented in Table **4**  Diagnostic values of the 9 gene of interestFN1IL1NRKTR13KTR4MALMMP1PLAUSPARCTGM3
Genes (6): SPARC MMP1 TGM3 FN1 PLAU MAL
